Gene lists read by software from the paper's tables and supplementary files (Rummagene). Names were converted to human gene symbols, whatever the organism studied; row order is not kept.

Genes (753): AACS, ABCC8, ABCF3, ABRAXAS1, ACCS, ACKR2, ACOT1, ACOT9, ACSS2, ACTL7B, ADAMTS15, ADCYAP1R1, ADORA3, ADRB1, AFM, AGBL5, AKAIN1, AKAP4, AKAP5, ALOX12B, AMOT, ANKH, ANKRD12, ANLN, ANXA11, ANXA4, AP5Z1, APOBEC3B, APOBR, ARHGAP18, ARHGEF10L, ARHGEF25, ARHGEF3, ARL13B, ARL14EP, ARL5B, ARSJ, ASAP1, ASB1, ASB11, ASGR1, ASTN1, ATP1A4, ATP2C1, ATP5MC3, ATP6AP1, ATP6AP2, ATP6V1C1, AXIN2, B3GAT1, B3GAT3, B3GNT7, BAG5, BAIAP2, BBS12, BCAP29, BCKDHB, BCL2L14, BICD1, BID, BLTP3A, BRD2, BRICD5, BTBD19, BTNL9, C17orf67, C18orf54, C1GALT1, C1QL2, C2orf15, C3orf70, C8orf82, C9orf43, CACNG2, CALML4, CALML5, CAMK2N2, CAMLG, CAPN11, CAPRIN1, CARD8, CARNS1, CASP4, CAVIN4, CCAR1, CCDC169-SOHLH2, CCDC28A, CCL16, CCL26, CCN2, CCN6, CCNG1, CCNYL1, CCR7, CCRL2, CCZ1B, CD300A, CD34, CD47, CD69, CDK16, CDK19, CDSN, CDY2B, CENPE, CEP68, CFHR4, CGB8, CHCHD10, CHCHD2, CHRNB3, CIDEC, CIMAP1A, CLCA1, CLDN12, CLDN17, CLDN2, CLMP, CLRN3, CLTRN, CMAS, CNBP, CNN3, COL4A1, COMMD8, CORO7, CORO7-PAM16, COX8C, CPNE4, CPQ, CRCT1, CREB5, CREG2, CSF1, CSTF1, CTAGE8, CTXN2, CXCL10, CXXC1, CYFIP2, CYP1A1, CYP21A2, CYP2R1, CYP46A1, CYP4A22, CYP4F12, CYS1, CYYR1, DAG1, DAOA, DAZ2, DCBLD1, DEDD, DEFA1B, DEFA6, DENND1A, DEPDC5, DISP1, DLG1, DLX6, DMGDH, DMRTA2, DNAJC24, DNASE2B, DNTT, DPF2, DPPA4, DPY19L3, DQX1, DRC5, DTHD1, DUOX2, DYNLT1, DYNLT3, DZANK1, ECHDC2, EEIG2, EFEMP2, EFHB, EFHD2, EIPR1, ELMOD1, EP300, EPHA1, EPHB4, EPHB6, EPHX3, EPOR, ERBB3, ERCC8, ERGIC2, ERI3, ERICH1, ERVW-1, ETV5, EVC, EVX1, EXOSC6, FABP6, FAM131B, FAM131C, FAM151B, FAM161B, FAM167A, FAM168A, FAM170A, FAM187B, FAM241B, FAM3C, FAM53A, FANK1, FAT1, FAT2, FBH1, FBLN5, FBXL2, FBXL7, FBXO15, FBXO39, FBXW5, FCAMR, FCRL5, FHDC1, FKBP2, FLNB, FLRT2, FOS, FOXI2, FRY, FSHB, FSTL5, FURIN, FXYD6, FYB2, GALNT8, GARIN1A, GARIN3, GCC2, GCNT7, GDI2, GDPD5, GEM, GET1, GET3, GET4, GFRA4, GGT1, GJA1, GJA10, GLG1, GLIPR1, GLRX, GLTP, GLUD1, GNA11, GNAI3, GNE, GNPTAB, GPAA1, GPR107, GPR139, GPR65, GPR82, GPR88, GRB7, GRIA2, GSAP, H4C3, HBE1, HDDC3, HDHD5, HEPN1, HKDC1, HNRNPA0, HPS6, HSBP1L1, HSFX1, HSPA14, HYLS1, IDNK, IFIT2, IFITM10, IFNGR2, IFNL1, IFT25, IGSF9, IK, IL17B, IL17RE, IL36B, IMPA2, INPP4A, INPP5E, INPP5K, INPPL1, INTS12, INTS6, IQCB1, IQSEC2, IRF3, IRF5, IRS2, ISCU, JCHAIN, JMY, KANSL1L, KCNA3, KCNK18, KCNK7, KCNMA1, KCNT2, KDM6A, KIAA0319L, KIAA1586, KLF7, KLHL13, KLHL31, KLHL34, KRT31, KRTAP12-3, KRTAP13-4, KRTAP19-4, KRTAP23-1, KRTAP25-1, KRTAP5-5, LCE1A, LDHC, LDHD, LGALS12, LGR5, LIAT1, LIPF, LMBR1L, LMBRD1, LMO2, LNPEP, LOX, LPAR3, LPCAT1, LPXN, LRAT, LRRC17, LRRC32, LRRC42, LRRC70, LTA, LUZP2, LYRM7, MAGEB2, MAGEL2, MAML3, MAN1A2, MAN1C1, MAP2K4, MAP3K4, MAP4K4, MAPK7, MAU2, MAZ, MB21D2, MC5R, MCF2L2, MCU, METTL21C, METTL8, MGAT1, MIA, MIA2, MID1IP1, MIF, MIP, MKNK2, MLLT10, MMD2, MMP11, MMP16, MMP26, MOCS2, MOS, MPHOSPH10, MPP1, MRAP2, MRGPRX2, MRM1, MS4A13, MS4A15, MSRB3, MTA1, MUC17, MUC5AC, MXD1, MXI1, MYBPC1, MYL3, MYLK3, MYLK4, MYOD1, MYOF, MYORG, N4BP1, NAGPA, NANOGNB, NANOS1, NANS, NBEAL1, NCOR1, NECTIN4, NIN, NKAIN4, NKD2, NLRP1, NME8, NPTXR, NRL, NSUN2, NXF2, OLIG3, OMA1, OR10A5, OR11L1, OR13D1, OR2F1, OR2G6, OR2J2, OR2T34, OR4C3, OR4L1, OR4N2, OR52W1, OR5C1, OR5M10, OR6F1, OR7C2, ORAI2, OSBP2, OSTM1, OTOG, OTOP2, OTUD7A, OTUD7B, OVGP1, P2RY8, P3H2, PABIR2, PABPN1L, PACSIN2, PACSIN3, PAFAH2, PAGE2B, PAMR1, PANK1, PCDH12, PCDH17, PCGF1, PDE4B, PDHB, PDIA2, PDZD2, PDZD9, PEX16, PF4V1, PGA3, PGAP2, PHF14, PHKB, PID1, PIGT, PKD1L3, PKN1, PLA2G12A, PLA2G2E, PLAGL2, PLBD1, PLCL1, PLD1, PLD3, PLEKHH1, PLET1, PMM2, PNPLA2, POFUT2, POLB, POLE3, POMGNT2, PPP1R1A, PPP1R1B, PPP1R9A, PPP3CA, PRAMEF12, PRDM6, PRELID3A, PRKD1, PRM2, PRMT3, PRND, PRSS12, PRSS21, PRSS54, PSD4, PSMF1, PSMG4, PTAR1, PTCHD3, PTGR3, PTH, PTPRA, PTPRH, PTPRM, PXYLP1, PZP, QDPR, RAB10, RAB24, RAB30, RAB3C, RABEP2, RABIF, RAD1, RANGRF, RAX, RB1, RBM12, RBP5, RDH14, RETNLB, RGS18, RGS2, RHNO1, RHOBTB2, RIGI, RNASEH2C, RND1, RNF121, RNF141, RNF214, RNF215, ROGDI, RPL22L1, RSPH9, RTL3, RTN4RL2, RUBCN, SAMD4A, SBK2, SBNO1, SCEL, SCN4A, SDC4, SDF4, SEC14L2, SEC63, SECISBP2L, SECTM1, SFI1, SFRP1, SGCG, SHISAL2A, SHKBP1, SIGLEC11, SIRAL1, SIRPB1, SIX4, SLC13A2, SLC16A5, SLC1A7, SLC22A14, SLC22A17, SLC22A7, SLC25A18, SLC25A21, SLC25A33, SLC25A43, SLC2A14, SLC2A8, SLC35A1, SLC35A2, SLC35B2, SLC35E1, SLC37A4, SLC39A7, SLC39A9, SLC43A3, SLC44A5, SLC49A3, SLC52A1, SLC5A11, SLC6A5, SLC7A11, SLC8A3, SLC9A7, SMIM15, SMIM29, SMPDL3A, SNAI1, SNX13, SNX32, SNX4, SORBS3, SPA17, SPAG6, SPATA31H1, SPIN3, SPMIP2, SPOCK3, SPPL2C, SPRY1, SPRY2, SPTBN4, SRI, SRMS, SRPK3, SRRM5, SSTR2, ST3GAL3, ST3GAL4, ST3GAL6, ST7L, ST8SIA5, STAG1, STARD3NL, STAU1, STIMATE, STK32B, STX1A, SYNE2, SYNJ1, SYNPR, TACC2, TAS2R16, TAS2R46, TBC1D15, TBC1D2, TBL1X, TCEANC, TCL1A, TCP11, TDRD7, TDRD9, TEKT3, TEKTL1, TENT5C, TGFA, TGFBR3L, TGIF2-RAB5IF, TGM1, THBS4, THRAP3, THUMPD2, TIPE1, TJAP1, TLE1, TM4SF19, TM9SF2, TM9SF3, TMCO1, TMED10, TMED2, TMED7, TMEM128, TMEM144, TMEM165, TMEM176A, TMEM183A, TMEM239, TMEM254, TMEM31, TMEM45B, TMEM80, TMPRSS11E, TNFRSF17, TNN, TNNI2, TOMM5, TOX, TP53TG3D, TPD52L1, TPST2, TRIM40, TRIM44, TRIM49D2, TRIM50, TRIM63, TRIM64C, TRPC3, TRPS1, TRPV5, TSGA10IP, TSPAN16, TSPAN5, TTC28, TTC7B, TTLL9, TVP23B, TXNDC17, TYRO3, UBE2J2, UBXN2B, UCP2, UGP2, ULBP1, USP17L2, USP29, UTS2B, UVRAG, VAMP3, VAX2, VCX2, VCX3A, VPS37A, VPS45, VPS54, VRTN, VWC2L, WDR44, WDR7, WFDC5, WIPF2, XCL2, XKRX, XPNPEP2, XYLT1, YBX1, YDJC, ZBTB10, ZBTB22, ZCCHC4, ZFYVE26, ZIC1, ZMAT1, ZNF121, ZNF124, ZNF239, ZNF260, ZNF268, ZNF280A, ZNF283, ZNF284, ZNF322, ZNF474, ZNF548, ZNF579, ZNF600, ZNF611, ZNF644, ZNF707, ZNF772, ZNF800, ZNF829, ZNF843, ZNF844, ZSWIM3, ZSWIM4, ZSWIM9
Column: mbio.03268-24-s0005.xlsx-FD400210-FD400208_filter_cutoff-Unnamed_1

Genes (425): AASS, ABAT, ABCB8, ABCC8, ABCF3, ACOT1, ACVR1B, ADAM15, ADAM30, ADCY7, ADGRG5, ADRB1, AGBL5, AGO4, ALKBH7, ALS2, AMOT, AMZ1, ANKMY2, ANKRD65, ANLN, ANXA3, ANXA4, AP5M1, AQP9, ARHGEF3, ARL11, ARL14EP, ARL5B, AS3MT, ASAP1, ASB13, ASPHD2, ATP2C1, ATP5MC3, ATP6AP2, B3GAT3, BCAP29, BID, BRD2, BZW1, C12orf56, C17orf67, C1QL2, C22orf15, C2orf15, C4A, C4orf33, C6, C8orf82, C8orf88, C9orf43, CA12, CACFD1, CACNG1, CACNG7, CALHM2, CALML5, CALY, CAMLG, CBLN2, CCDC179, CCL17, CCL26, CCN2, CCR7, CCZ1B, CD27, CD300A, CD37, CDK16, CDSN, CDYL2, CFAP184, CHCHD2, CHD6, CHL1, CKS2, CLCA1, CLIC5, CLIP3, CLRN3, CMAS, CNGA4, COL6A6, COMT, CORO7-PAM16, CR2, CREG2, CREM, CRH, CRYM, CSF1, CSTB, CSTF1, CT47A11, CTXN2, CYP1A1, CYP24A1, CYP4A22, CYYR1, DAZ2, DDAH1, DEFB134, DEPP1, DESI1, DISP1, DLG1, DMXL1, DNAH5, DNAI7, DNER, DNTT, DPPA4, DSE, DUSP7, ECPAS, EEIG2, EFHD2, EFNA1, EP300, EPOR, ERCC8, ERGIC1, ESRRA, EVX1, F11, F2R, FAM131C, FAM162B, FAM168A, FAM184A, FAM222A, FAM3C, FAM47B, FAM81A, FAM81B, FBXL22, FCRL6, FOXD4L3, FOXI2, FREM1, FURIN, FUT4, FYB1, GABRA3, GANC, GARNL3, GET1, GET3, GET4, GFI1B, GIPC3, GJC2, GLB1L2, GLIPR1, GLMP, GLT1D1, GNE, GPR107, GPR149, GRIA2, GRIFIN, GSDME, HBE1, HEPN1, HIPK1, HSD17B11, HSF4, HSFX1, IDNK, IER5, IGLL1, IHO1, IL9, IMPA2, ING2, INPP5E, IQCB1, ITGA6, JCHAIN, KCNN3, KCNT2, KCP, KCTD4, KDM4D, KDM6A, KIAA0319L, KIF5A, KLHL10, KLHL41, KRT10, KRT31, KRT33B, KRT85, KRTAP22-1, KRTAP5-5, KRTAP5-9, KRTAP9-1, KYAT1, L3MBTL3, LAMA4, LCE1A, LDHAL6A, LDHD, LGALS16, LGR5, LIAT1, LNPEP, LPAR3, LPCAT1, LRAT, LRRC41, LSM4, LTAP1, LTV1, MAGEB2, MAN1C1, MAP2K4, MAP3K5, MAP3K9, MAPK1, MAPKAPK3, MDM4, MEAF6, MFSD11, MGAT1, MIA, MMACHC, MME, MMP26, MNMIP1, MPP1, MRGPRX2, MRPL37, MRPL43, MTA1, MTERF1, MTMR10, MTNR1B, MUC17, MYH8, MYO10, MZB1, N4BP1, NANS, NCOR1, NDNF, NDST4, NFKBIA, NFKBIB, NIPAL4, NKD2, NKX2-5, NKX6-1, NME1, NME7, NPTXR, NRTN, NSUN2, NUAK2, NXF2, OMA1, OR10A3, OR10Q1, OR11A1, OR1M1, OR4D6, OR5C1, OR5M1, OR6P1, OR8B2, OR8D2, ORC5, OTOP2, OTUD7A, PACSIN2, PACSIN3, PCDHA8, PDK3, PDXDC1, PEX16, PF4V1, PGLS, PID1, PLA1A, PLA2G2A, PLCB4, PLIN2, POF1B, POLA1, POLB, PPARG, PPIL3, PPP1R1A, PRH2, PRKAR2A, PRR3, PRSS12, PRSS21, PSMF1, PTAR1, PTPRH, PZP, RAB30, RAB4B, RABGAP1, RANGRF, RASGEF1A, RETNLB, RGS9, RHBDD2, RMDN3, RND1, RNF121, RNF208, RPL39, RSPH9, RSPO1, RUNX2, S100A8, SCN5A, SEC23A, SECISBP2L, SECTM1, SFRP1, SIRPB1, SIX4, SLC24A2, SLC35A1, SLC35A2, SLC35B2, SLC39A9, SLC52A1, SLC5A11, SLC6A11, SLC6A7, SLC71A2, SLF1, SLX1A, SLX1B, SMIM10L1, SMR3B, SNX32, SPANXN3, SPATA31H1, SPCS1, SPINDOC, SPOPL, SPTBN4, SRPRA, ST3GAL3, ST3GAL4, ST3GAL6, STARD3NL, STIMATE, SYBU, SYT9, TAX1BP1, TBL1X, TCEAL3, TEKTL1, TFDP2, THOP1, TIPRL, TLN1, TM4SF20, TM9SF2, TM9SF3, TMED10, TMED2, TMED9, TMEM14A, TMEM165, TMEM254, TMEM45B, TMEM80, TNFSF15, TOMM5, TOP6BL, TOR1AIP1, TP53, TRAF2, TRIM31, TRPV1, TRPV5, TSC22D2, TSPAN5, TSPY8, TTC28, UCN, USP17L10, USP29, UTS2B, VPS37A, VPS54, VRTN, WDR53, WDR54, WFIKKN2, WIF1, XCL2, XYLT1, ZBTB10, ZBTB49, ZFYVE1, ZIC4, ZMAT1, ZNF189, ZNF283, ZNF419, ZNF432, ZNF471, ZNF555, ZNF557, ZNF600, ZNF644, ZNF671, ZNF680, ZNF700, ZNF707, ZNF740, ZNF800, ZNF816-ZNF321P, ZSWIM3
Column: mbio.03268-24-s0005.xlsx-FD400209-FD400208_filter_cutoff-Unnamed_1

Paper: PMC11708056
